Source: Rummagene, which extracts columns of genes from supplementary tables. Genes are given as human symbols even where the study used another organism, and not in the table's order.

Genes (1112): AKR1E2, SNRNP70, NAPA, ABHD16A, PRDX1, RANBP10, ECHDC2, SUCLG2, ZFR, MKRN1, VKORC1, CBX1, TMT1A, PGK1, EIF5, SLC12A2, HDHD3, EIF4A1, CRAT, ETFDH, ACTN1, RAP1A, COX5B, THOC2, SRCIN1, SDR39U1, EEA1, ASF1A, STXBP2, MIDEAS, PDP1, YWHAZ, EIF2S2, IMMT, DEK, CBX3, YAP1, ITGA2, SAPCD2, NFIB, NAPRT, DNAJB12, SLC25A3, ERO1A, DLG5, MED1, GADD45GIP1, CSNK2B, SEPTIN9, RRAS2, PTPRA, PGM1, XPNPEP1, ADI1, PHC2, GANAB, LMNB2, CCT3, SMARCD3, MTOR, ZNF652, GLB1, SPTBN2, GNG10, PIGM, DGKE, DLD, HADH, LIMS1, CDCP1, A2M, PHYH, LPCAT3, MYBBP1A, HSD17B12, TMEM256, LONP2, SLC25A18, ARIH2, DPP7, ARFGEF1, KRT13, FLG2, CAPN2, EEF1B2, XRCC6, UBE2E1, ATP6V0D1, FADS2, CEP170B, ECPAS, ISOC2, RBM17, TMEM63A, RNF167, LSM2, YWHAB, FLNB, AIMP1, ALAD, ZNF428, SEPTIN2, CCAR1, ACOT1, COQ7, TUBA4A, BLMH, ACAD8, NEK9, HBA1, FADS1, PALLD, FUBP3, LAMB1, MRPL43, RAB10, ARFGEF3, ARFGAP2, PDS5B, CLYBL, DHRSX, KRT2, OSBPL5, CARD19, CNOT4, CRABP2, RTCB, INTS2, PKM, SYMPK, GNG5, TMED8, GCLM, MPC1, SSNA1, ACAA2, FABP5, HADHA, PTPMT1, BAIAP2L1, USP7, H4C1, VPS72, HMGB1, PCBP2, MRPL9, PRPF31, HDHD5, FUBP1, STX5, UNC45A, TIA1, TMEM141, RPS15, ELOA, GC, NARS1, MRPL12, AGPAT5, PGS1, GARS1, TPM3, SH3GL2, MAPRE1, UBQLN2, MRPL23, HK2, UBQLN4, IQSEC1, LYZ, ARL6IP1, DSTN, ALB, FAM114A2, DCAF8, RBBP6, USP9X, STAT3, COXFA4, RNF138, FBXO2, CA9, ATP2A2, ATRN, SDCBP, SNX27, FDPS, VIRMA, ITGA5, GOLM1, IRF2BP2, BCAS2, LRWD1, HSPA5, AGTRAP, PFKP, HOXB13, PLEKHF2, ZDHHC12, SEPTIN7, RB1CC1, FNDC3A, STAU1, ARPC5L, POGK, C1QBP, EPHX2, VPS26A, ZBTB7B, PDCD10, GRPEL2, PPP6R3, SERPINA1, CCNYL1, HUWE1, KMT2A, WNK2, OAS3, PSMB2, CELF1, DOCK8, SDHD, CCDC28B, CKAP5, RBM4, NTMT1, ACADVL, MAP1A, PSMB6, DHPS, PYCR3, TOR1AIP2, VEZF1, RUNX1, MSL2, VPS35, PPOX, AMFR, LIMD1, SIM2, TMOD3, PRKCA, MRPS17, TSEN54, CEP250, VTA1, USO1, SNX5, NOP14, HECTD4, MFN1, GBE1, PRAF2, NT5DC1, MBNL1, RAP1GAP, APOD, RAD21, AFG3L2, NUP88, ZNF280C, SIRAL1, EDF1, MYO6, RPRD1B, DDHD2, ANKLE2, LYPLA1, MDH2, IVD, OSBPL1A, KRT6A, MBTPS2, DHCR24, CCDC85C, EPS8L2, SARNP, INTS10, GNB1, RTRAF, RNF170, PSMA5, SOD2, TRMT10C, RNF31, KIF4A, MYO1D, VAMP8, SUCLA2, FAM241A, MT1G, DENND4C, MAN2B2, NUBP1, TBC1D30, CPNE3, CLIC3, IPO5, PRR15L, CYB5R1, ADAR, ANXA2, SMCHD1, BSPRY, SRC, PYCR1, FASN, MICOS10, RANBP2, NCAPD3, RTN4, PDCD4, OGDH, RBPMS, GCDH, UBE2E2, PPP2R1A, PHF10, TXNDC5, FBXO22, DECR2, PHB2, NFXL1, CACNA2D1, UBL4A, THEM6, PFKM, MYO1B, USP5, KYAT1, MYL6, SNX1, VAPB, REEP4, IQGAP2, SMC1A, HSPB1, C1orf198, GINS4, SMS, MMS19, RPP14, SART3, HERC2, CORO1A, TF, ASS1, JMJD4, U2AF2, TRIO, HNRNPL, CAND1, HSD17B11, MOV10, LDHA, APEX1, MT-ATP8, PTGES3, STRIP1, RCOR1, ATP5F1A, GOT2, PLPP1, EGFR, COPB1, VPS53, RDH13, KPNA4, DKC1, TPM1, CSNK1G2, BTAF1, PTGR2, LARS2, CNOT9, GRIPAP1, DDR1, GSR, LRRFIP1, EIF3M, PRRC2B, COQ8A, PRSS23, QARS1, ELOC, SAFB2, B4GAT1, TRPM4, NADSYN1, CSRP2, CIAO3, COPS6, SF3B3, TRA2A, CMC4, MPHOSPH8, XRCC5, NECAP1, GIT1, PURB, GSTT1, RPA3, G3BP1, SLC25A46, RAB18, TCERG1, DSG1, PGAP6, HLCS, RPL24, CSRP1, SNCG, AVEN, MRPS26, UQCRC2, CHCHD4, RPS28, PUSL1, STT3A, NADK2, SRI, HRNR, PTGR1, GALK2, CHCHD5, TXLNA, HSPE1, PSAP, PFKL, AGAP3, ERAL1, ACO2, ZBTB16, LETMD1, PPP1CA, PIP, CROT, CDS1, VPS13A, PEPD, KRT6B, PSAT1, TARS1, RPL18A, GNAS, HMG20A, TSPO, RPA1, MACROD1, BASP1, PDS5A, MICAL1, CALD1, XPO7, SNRPB, PDIA3, RHOA, IDH3A, PRKAR1A, NME4, ACAA1, FAF2, FKBP1A, ZYX, HMGCS1, POLR3GL, SMU1, RO60, C15orf61, HIP1, PSMD3, SMG6, SNF8, ENO1, ZBTB4, FTSJ3, MRPS7, TSFM, RBM8A, MRS2, BCL9L, ALKBH5, PCCA, VWA8, COX17, PPP1R2, SEC24A, IGFBP2, KIF1C, PPP6R1, SERPINB6, DRG1, GLTP, NAGA, ZC3H7B, BPHL, MCUB, ELOB, FBLN1, KRT14, ZNF592, LDLR, ITPR1, RAB3D, CHM, DYNC1H1, PPP2R5A, HSDL2, MTFP1, PRKD1, GPX1, ARMCX3, TAB1, KRT19, RPL14, EDRF1, TSLIG1, TMEM263, SZRD1, DLAT, MAPK1, LIFR, TPBG, SENP7, NIPBL, CTNNA1, HNRNPLL, PLAA, SDHAF4, TUBA1C, BUD23, DCP1A, COL4A1, CAPZB, LMAN2, GLDC, HCFC1, PCNP, KRT17, TPM2, FMC1, COLGALT2, GGCT, TCEA1, CHCHD3, LMNA, RAB14, BKGD, PLOD2, CISD3, SARS2, LACTB, PGM2L1, MROH1, LASP1, PDK3, KDM2A, SUCLG1, AHSA1, NUP85, SDC1, MRI1, CD55, KRT5, MTCH2, ABHD10, SRSF3, SDAD1, ECH1, TOMM70, POLA2, CTAGE1, MBOAT2, CLN5, MRPS33, SLC31A1, NDRG1, CDC42, PLEKHA6, NCBP1, DNMT1, DDX41, FAM3C, ATP5PF, UCHL3, SLC25A21, KHDRBS3, SORD, TGM2, CHMP2B, RING1, PMM1, DYNC2I1, RNF113A, LUC7L3, UBL5, CCDC90B, COL4A2, TSLIG3C, SLC25A12, STEAP4, LAMB2, GATD3, S100A9, SMC2, CCDC51, COG6, COPS4, CPD, PDZD11, MKRN2, MCCC2, GSTK1, MTPAP, MTMR1, CDC23, THOC7, PITPNA, NPC2, TBC1D23, EHD3, STAT5A, XPOT, OCLN, CGNL1, HNRNPUL1, SARM1, FCGRT, CRIP1, NUDT2, ANKMY2, JMJD6, PRKCD, VPS51, RPS8, HPRT1, PSMD9, IRF2BP1, RPA2, TXNRD2, MB, SRSF1, PLXNA1, SEPTIN11, TLE5, GRWD1, FMN1, RFX5, TUBB2A, HP, RPL19, DYNLL1, POLR3F, FLII, TXNL1, TMEM97, HEXB, SQLE, PHF5A, EXOSC8, IRS2, CNOT12, APMAP, ALDH9A1, PPM1F, CCNY, MAPKAPK3, LRIG1, SLC45A3, WDR11, PEX14, HSD17B10, CYP1A1, FAM114A1, MARS1, VPS50, CKAP2, PFN1, LYPLAL1, NOP56, ZMPSTE24, ABHD2, GALE, ACAT1, AQP7, S100A8, NDUFA9, UCHL5, MYOF, ATG2A, SPC24, SLC27A1, ZFPL1, PYGB, CCS, KRT9, ACSS2, EPB41L4B, DPP4, SLC25A20, EIF3D, B3GAT3, VPS37C, PYGL, TMEM33, MMUT, IFT122, TMED2, CDK2, RPL37A, NNT, SUMO2, DHX9, NOL9, SIL1, IKBIP, INS, H2AC18, NCAPD2, ZNF395, TIMCC, SUDS3, PRKDC, FDFT1, SEPTIN5, RRAS, PRRC2C, SNRNP27, ATAD3A, SYT7, PIP4K2A, ITPR2, ECHDC3, PRKD2, CYP4F8, CTBP2, HNRNPU, ISG20, DLG3, DLG1, PTDSS1, HP1BP3, UGDH, EXOC2, GPT2, NOB1, TMEM230, SDHB, CPOX, PRPF6, PPP1R7, RBFOX1, DPF2, ZFP91, TLN1, COX11, F11R, LRRC47, PHLDB3, DGKA, LYRM1, AP2A1, DYNC1LI1, TKT, KRT16, CTCF, LMNB1, ARHGAP5, NDUFS1, CRYZ, ALDH5A1, NOG, PTPRG, PPHLN1, PRPF39, RRAGC, TRAPPC11, PPP1R13L, TACC2, NEK6, AK3, HSPA1A, LEPROTL1, RAB3B, ARHGAP26, MAP2K2, EPN3, SEC14L2, RALBP1, ACAT2, CD59, SLC37A4, MAPK8IP3, CHST14, CMAS, PPM1A, HNRNPD, CANX, ARHGAP8, RLIG1, MSMO1, CNP, DARS1, PARL, KATNA1, SPHK2, ACOX1, IQGAP1, RPL35A, GOLGA4, STK33, TCEA3, GNPNAT1, PHPT1, TBC1D9B, GSTM1, INTS1, SNTB1, GEMIN6, FKBP11, PTGS2, HSPG2, FAM20A, TEC, KRT7, SVIP, PIGH, CLDN7, LTA4H, WBP4, CHRAC1, RIC8A, EIF2AK2, TUBB, TBCA, RAB21, ARL8A, UROS, CYB5A, CNNM3, TPD52, FASTKD5, DIP2A, OPLAH, TMEM14C, RBP7, SH3BP1, SPTBN1, SLC75A1, LGMN, PINX1, ATP5PO, SDHA, BCAT2, UQCC6, SELENOO, PXMP2, LRP1, RAB3A, CHCHD2, G3BP2, NFIX, PROM2, LRPAP1, FLVCR1, ZNF845, ARPC1B, EMD, HSDL1, TOMM40, SDHC, MEPCE, COX4I1, ACE, URI1, STK38L, MYCBP, SEC24C, MTHFD1, ENTPD6, SEC61A1, RBBP5, BANF1, TM9SF2, OXSM, TACSTD2, BPNT1, CYP39A1, DCUN1D1, SLC25A11, RPS26, AK6, FSCN1, ENO2, NUDT10, ATL1, NRBP2, ALDH3A2, SLC25A4, DRG2, EEF1G, PAFAH1B3, PUS7L, ACAD9, PPIE, ACYP1, DDB1, CLIC1, KTI12, LPP, CLTB, SOAT1, SCD, PEX11G, ETFB, CYP1B1, PRPSAP2, RPS27A, KHDRBS1, ADIPOR1, HNRNPUL2, INPP5A, ZMYND8, TOM1L1, H1-10, EIF1B, RALGAPA1, AARS1, DNAJC11, QNG1, ARMC10, UBE2N, HID1, H2AC4, SUN1, THBS1, KCTD1, CERS4, H1-2, USP15, PAPSS1, KRT10, PCBP3, TALDO1, ATP1A1, ACACA, GAPVD1, RAB43, PFDN4, LMBRD2, GPR107, LIMCH1, FGGY, BAIAP2, TXNDC12, SLC7A6, RAMAC, MARK1, RSL1D1, SPAG7, OGT, NMT1, GTF2A2, GSDMD, ST7, GUSB, MAGED1, EP300, CNKSR1, GDI1, TNS1, ALDOA, HAGH, SMUG1, ASDURF, CCP110, KRT1, SSU72, PRKAB2, CAT, RHPN2, CYTH1, ROBO1, LIMS3, SMIM20, TXNL4A, UQCRC1, NIPA1, CHMP1B, MAOA, HELLS, UBA2, INSR, TEAD1, WRAP53, CHN2, FIBP, PFKFB2, MMAB, CYFIP1, FKBP4, MRPL45, GNAI1, IDI1, ECSIT, EPRS1, MICAL2, RPS6KB2, CUL5, BSDC1, PEX11B, FAM177A1, MAGT1, ACTR2, GCAT, PSMD10, FERMT2, TLE1, AKAP12, STEEP1, ZFAND3, RRAGA, ATN1, RBKS, BYSL, ITGAV, HDDC3, TTC1, CDKN2A, UBA7, PITHD1, GPD1L, PPIL3, GCFC2, POLR2M, FBXO21, PREP, RFC3, ECE1, SRCAP, ABAT, TK1, TLN2, MRPL3, MYO19, GPS1, KCNK1, RANBP6, HMGB3, SPG7, TUBGCP6, PSMA4, POLR1F, TMEM214, TSPAN31, COPG1, LSS, SAMHD1, ELAPOR1, PARP14, ICAM1, FLYWCH2, UQCC1, CAMK2D, AHNAK, NUCB2, RHOB, FN3K, KMT2D, ARMC1, NVL, LONP1, ALDOC, TAOK1, HPS5, NANS, DTX2, IL21, ZNF346, HDDC2, B4GALT1, THADA, SLC33A1, PIK3R4, C3, SRSF9, OGDHL, STX7, PSMG4, DPAGT1, PXN, DIABLO, RIOX1, HNRNPC, PPP2R5E, DFFA, REEP5, GNL3, PRKAR2A, GOLM2, PUS3, AP3D1, ATP5IF1, PNPLA8, DDX1, EIF1, TBL1X, GIGYF2, LEMD2, ANP32A, RGN, C1QTNF3
Column: 41416_2026_3518_MOESM6_ESM.xlsx-Pat_1_FDR-p_0_05-Unnamed_11

Genes (1388): SH3BGRL3, AKT1, PLIN3, NUP133, U2SURP, ANKRD13A, ZMYM4, GGT7, ZWINT, GLTP, MED22, HLA-B, HOOK1, NDUFA3, TSLIG3A, SLC30A1, POLR2L, TWF2, CALCOCO1, KIF21A, HAUS1, RAB20, FZD1, RHOA, MYCBP, SLC25A17, HRNR, TUBG1, ATP5MF, SAP130, JPT1, LRSAM1, ARL1, ATL3, PCSK9, KIF20A, TONSL, ABHD6, TMEM160, GXYLT1, RAB7A, CDC37, KIF5B, FAM111B, SPAG1, CAMSAP1, NUCLEOLIN, PTPA, RPL22, TEAD1, PARK7, TMEM68, RHEB, SLC25A15, RAB17, SDF2, SIRT3, PPP2R5C, ALCAM, METAP1D, DNMT3A, ADAM17, GFM1, LPAR3, HINT1, TYRP1, NDUFAF1, APH1A, PTGS2, AR, TIMM22, PSIP1, GNG5, H3-3A, NUDT16, HLA-A, VPS13A, RPL7L1, NCOA2, ZMYM2, NCBP1, RANGAP1, OGDHL, TMEM63B, HSPA1A, NRDC, SELENOF, ZW10, QSOX1, ERAP1, TANC1, SMU1, PCBP1, SH2D3A, ORAI1, FXR2, CEP55, HNRNPU, PGRMC2, ABHD11, RPSA, NUFIP2, UBAP2, FUBP1, RBM34, ELF3, TASOR2, SCRN3, MRPS28, GSTK1, MRPL18, MCCC1, PLPP1, ARF4, HACD3, ATAD3A, TNPO2, NKIRAS2, USP34, SRP9, SLX9, SMTN, GSE1, CMPK1, SPG21, SPTAN1, RER1, CNOT12, SACK1D, DNAJC3, WDFY1, CORO7, HDLBP, YPEL5, DYNLRB1, POFUT4, FAM177A1, BAG6, HK2, GSK3B, MTCH1, TMT1A, LUC7L, CYP2U1, TBCC, LMNB1, HSPE1, CYB5A, RAF1, PEDS1, SPTBN1, SEPTIN8, TUBB2B, KRT8, CYCS, DDX10, ECD, MMADHC, CRYZ, USP15, UQCRH, SPINT1, EIF4EBP1, PPA1, PFKL, TXNL1, PSMA2, SARNP, DUT, BLMH, RNF141, TYSND1, ARHGEF6, CELF1, RFK, HSPA14, FOXA1, PMM1, RBM27, CCDC43, ORC5, TOP2B, THOC3, MADD, RAB30, WDR6, CYRIB, VPS26A, CYP4V2, ILKAP, CPD, CHERP, ADAM9, B3GAT3, DYNC1LI1, TNS2, AARS1, MEST, FAM76B, CNOT2, RAD54B, COL4A1, MARCKSL1, UBE2S, KRT19, MALT1, NUDT4B, PHPT1, DHCR7, BANF1, CYTH1, TSC22D4, EPCAM, ORC3, CES2, RACGAP1, PSMD5, ALG6, CA5B, KPNA2, HNRNPH1, ENOSF1, HBS1L, PPM1H, MRPS6, RBM47, MAGED2, NUP153, GOLGA2, PFDN5, DDX60, NDUFB1, PIGT, PPIA, FUCA1, PTGR1, GSDMD, EHF, GRB2, KIAA0513, SERPINB6, HELZ, SKP1, MAN2B1, MRPL4, TUT4, MED1, FCHO2, CHMP7, RAP1B, NOA1, FAM32A, GOLGB1, P4HB, OAT, ATP5F1D, KRT9, CD151, ABCB6, CDK9, RAB8A, ATAD2B, NAT14, RPS27L, ECT2, DERL2, NQO2, EIF2S2, CENPB, MAZ, CDC123, RNASEH2C, PLXNA1, HBB, TRRAP, ZC3HAV1L, C1orf116, NDUFAF6, SDC4, PAIP1, PSMA5, TRIM47, MYL6, ORC6, FRMD3, ZWILCH, FMOD, CRABP2, SHC1, SETD1A, COMT, EXOSC9, EIF2B5, UBE2E1, HSP90AA1, ZFPL1, APLP2, SLC35A1, MIER1, WDR77, DLG1, ITCH, SCRIB, HNRNPM, SELENOT, DHRS7, CRELD2, GSPT2, PPP4R1, NUP85, MPP2, ASPH, GCAT, STX12, RAB22A, TMEM260, CDCA3, RAD18, LPCAT3, NADSYN1, CAPZB, RANBP2, LRRC47, ISYNA1, RIOK2, LSR, TBC1D15, RAI1, RABAC1, SMARCA1, MAGED1, INO80B, MELTF, TOLLIP, PLAA, HIRA, DCD, BASP1, UBR2, CTR9, ME2, EEF1B2, SLC27A2, OPLAH, LAMP1, URI1, MCRIP1, SCD, KIF1B, ADIPOR1, IMPA2, CNOT1, SHCBP1, TRAM1, PDIA3, CBX3, DCTN1, ARNT, LUZP1, MAPK1, PCMTD1, OSBPL2, KIF2C, ACAD8, EIF4G3, ISG15, BRMS1L, ATXN10, KLK3, CLTCL1, KRT73, CCNT1, LSM14A, GALNT12, CEPT1, ZNHIT3, LAMC1, VKORC1, ELAPOR1, EXO1, CTIF, SSBP1, SLC25A4, HNRNPL, DCUN1D4, TRIM59, STK24, ATP8B1, MRPS18A, TMEM165, RAD51, CLUH, NCAPG, CALU, LIAS, PMVK, KNL1, UGT2B4, SCARB2, NOL10, DCXR, STK32C, TMEM59, KRI1, TK1, THYN1, FRG1, DNAJC12, ATP6V1C1, TFRC, VPS13C, MSH6, ROCK2, MTSS2, MCM2, IDI1, ENTR1, PGC, FLII, MMAA, ITPR1, PNP, MMUT, ARHGEF1, ACP3, DNM3, EEF1A2, YIPF6, SMIM20, KIF22, TRAPPC10, SETD7, FAM162A, KBTBD6, TARS1, COMMD9, ANAPC1, SRSF9, VTA1, PCBP3, UBE2T, HERC1, STOML2, FRYL, ANXA6, TP53I3, DIP2B, YIF1B, ISG20, KLK2, IARS2, GOLGA5, NOTCH3, RIPOR1, STT3A, ARL8B, H1-4, JUP, TBXAS1, EPRS1, ARF5, SMN1, KIAA1143, PIGG, TBCA, CREG1, NUDT10, ZNF652, MT1F, AKR1C3, LOX, FANCI, ENO2, RPS17, SNX6, LAMB4, TSFM, ENPP1, ATP5MK, ATG5, TRA2B, CCNB1, MCM3, PSMD10, LAMA1, NUP155, TRIM4, YBX3, VRK1, PRIM2, SEC11C, CHCHD2, KRT14, B3GALT6, IRF2BP1, RNH1, TMED10, ERO1A, EGFR, DNTTIP2, BCKDHB, MRFAP1, KDELR3, LEPROTL1, SPARC, TMEM11, GUK1, PIP5K1A, UBE2C, KNSTRN, HNRNPA3, SDHC, AKT1S1, ZNF706, NOL11, F11R, HMGCS1, NUP50, AP4E1, SERINC5, IPO7, TXNDC5, TFAM, NID1, VBP1, MCCC2, NOP14, MT1G, TOP1, CGN, BCAP31, BRIX1, FLNA, HIGD1A, RAB13, GORASP2, CAMKK2, RNASEH2A, LEPROT, TF, NAA20, CHMP4C, USP22, CLIC1, SLC16A3, GBP4, PHF23, CKAP4, RAB2A, CSNK1E, TMPRSS2, DOCK6, MCM4, NUP98, MCM6, FAM107B, SMPD1, SNAPC2, ATL2, GNL3L, NDEL1, SHOC2, TBL3, C2orf72, MAP4K4, MAP3K7, C1QBP, CALR, ECHS1, RUVBL1, NKRF, COG1, RAD21, CLIP1, CORO1B, CREBBP, NCAPH, TERF2IP, MRPL12, SFXN4, SNAP47, EEF1A1, CD46, GAPVD1, FYN, PRKDC, TMEM106B, SMNDC1, UQCRB, RBX1, SUPT6H, KIF4A, QRICH1, SUOX, STRBP, CFAP298, DCAF1, PSME3, RPRD1B, PPP2R5B, SH3PXD2A, UBN2, CINP, DNMT1, GLIPR2, MYO3B, KDM3A, UBR4, TTN, RFC1, CDK1, MTMR6, MAPK14, SAFB2, HSPA1L, ZNF292, CAPN5, RPS6KA1, DHX29, QPRT, KDM2A, RPL24, SASH1, TNIP1, POR, SQLE, ARRB1, PSMD3, SOD1, RBBP4, RRP12, PHF12, GOLGA3, MRPS33, CLDN7, LCP1, ABRAXAS2, KIF1A, CSNK2B, CHID1, SELENOO, UBA7, MPZL1, SLC35A2, AP2A1, LBR, HSPA5, ACOX3, SZRD1, MYOF, CERT1, ERGIC3, H2AC18, UFSP2, TMX4, RIMKLA, AHSA1, MYD88, DDX42, CHAF1A, APPL1, MYO19, FAM110B, LYZ, MAL2, POLDIP2, ENY2, ANAPC7, USO1, RCN3, PRIM1, KIF18B, MBD4, TACC3, PFKM, FABP5, MMS19, RPL37A, POTEI, ZNF512, MACROD2, ERH, DAZAP1, HACL2, HDAC6, MCUB, HLA-E, CIAPIN1, ATP2B1, ECI2, DDX56, CTBP2, AKAP9, GTF3C5, DNAJC10, BOP1, HMGN2, WDR74, QTRT2, MYH11, PFDN1, EXOSC8, NCK1, MED14, ICAM1, TTPAL, OGDH, TSPAN14, KDM5A, VAV2, CCNY, SUN1, LRRFIP1, SS18, PGRMC1, HINT2, MKI67, SMARCAD1, DHX57, OMA1, GIPC1, MAPK13, TRIM26, CDCP1, VPS11, RRM2, KRT2, FAM171A1, NSUN3, PXN, MVP, RAP2B, SEPTIN9, RPS26, SMS, RUVBL2, WDSUB1, KIF13A, GDI2, HUWE1, ASAP1, MRPS21, MTX3, LRBA, ESRP1, TECPR2, ATP1B1, GLT8D1, NR2F6, MGP, PDCL, CD81, DAD1, SERPINH1, AGTR1, GP2, CPT2, AP1M1, NIP7, RAB3D, SFXN3, DLAT, ANP32B, LIG1, NAXE, CDC5L, SYVN1, SLC25A12, HYOU1, CDV3, SZT2, PIAS2, NUP42, TOR1AIP1, EIF4A1, CSE1L, HID1, ZNF395, POMGNT1, CHTOP, RPS28, PLIN2, TMEM33, FNTB, PGAM5, WDHD1, TMBIM6, AKAP11, MIDEAS, XRN2, HECTD4, SCAF11, CANT1, NCKAP1, LAMC2, NGLY1, MRPL54, CCDC51, BOK, NUP188, RCN2, RMDN1, CPSF4, ZNF326, PFKFB2, SHROOM1, ATP13A3, DNAJB11, GNL1, MIA3, NBEAL2, ACTR5, CDIPT, ZYX, OSTC, AIG1, FNBP1L, SPTLC2, TMEM147, CUL1, HNF1B, ELOC, NAA40, POLA1, POLR1C, TMEM87A, PSMC3, ZBTB10, KIF2A, NME2, CD320, PLP2, TSEN34, SON, RPL31, RALB, MOB4, COQ5, LIMS1, OSBPL9, CTSL, DPM1, HGS, MECP2, SNTA1, WDR76, ZNF451, SLC25A5, SMPDL3A, DDX1, RPS29, PSMB8, MTHFR, RIPK2, GALNT1, MED23, SSB, USP25, MRPL43, TMED8, ALAS1, C9orf152, ORC1, NCAPD2, EFTUD2, EIF1AD, TOR1B, DPP7, PPAT, PSMD7, MOB3A, CTDSPL2, RAB6B, MED31, XPO1, EFL1, TOP2A, UCHL3, PSMD13, PPP1R13B, MBD3, RAB18, SAAL1, PBK, THEM6, NRAS, COPS6, SAPCD2, LPIN1, EPHX1, COBLL1, FMR1, CAPN2, ARPP19, ACO2, RPTOR, INTS2, PSMB5, NDUFB4, SUCLG2, CHEK1, OXSR1, TUBB2A, HADH, CTCF, NUF2, PRDX2, PROM2, SLC35B2, ARHGEF12, GPX1, CD63, RNF14, INTS7, RNF40, MTCL2, NCBP2AS2, UBE2D2, IPO4, MSN, UBN1, LAMTOR1, ATP6AP1, XRCC4, GALT, AMPD2, RPS3A, MTPAP, EPPK1, BORCS5, ASAH1, RABEP1, TTI2, RPRD1A, NDUFB5, PIGM, STRAP, LTBR, SQOR, PCNA, U2AF2, TTC1, DDX49, ANKLE2, AP1G2, MRPS34, PPP1R16A, NEK6, SRD5A3, TXNDC12, TCEA1, LONP1, KDM3B, MFF, KIF23, PEA15, RCOR1, OXR1, FGG, FCGBP, ARID1A, GBA1, CPOX, RRP9, CYRIA, RUNDC1, HAUS2, RHBDF1, BID, ANKZF1, EPS15L1, BKGD, MAU2, SNRPB, PTTG1, NUDT4, CCDC59, VPS45, FBXO22, FKBP14, TFG, YJU2, PTBP1, PLK1, FHIP2A, CANX, SPAG5, P4HA2, C2orf76, PCNP, SBNO1, SIDT2, CDK11B, EIF3K, WDR59, MBNL1, TJP1, ATP5IF1, SHTN1, JPT2, LASP1, EXPH5, RNF114, ARHGDIB, STUB1, DDX39A, STEAP4, ARIH1, TIMELESS, ANXA5, NUSAP1, TYMS, PPP2R2A, RPL11, NDUFB9, DRAP1, STMN1, TBC1D22A, SPIN1, NUDCD2, UBR5, SLC38A2, NSUN5, NASP, IFI44, WBP4, ANP32A, ACAA1, ACADSB, CNOT9, CIRBP, COPG1, H2AC4, BAZ1A, KDM4B, ARHGAP44, SIN3B, TMED9, GGCT, ALDOC, SFXN1, NOP9, KPRP, TCEAL2, DGKE, KRT1, TM7SF2, APP, THAP11, DVL3, NUDT5, TXLNG, LGALS3, NDOR1, FADS1, TRIM25, ULBP2, CYP51A1, PDSS1, IRF2BP2, TRAF7, DSP, HAT1, SEC23B, CSNK1D, SHANK2, APIP, MAVS, MRTO4, RHOB, RAB10, HPRT1, VAMP8, ARSA, ANXA2, LETM1, SIPA1L1, EXOC2, GRK6, TLCD3A, GYG1, GBA2, NEU1, HSD17B7, COX4I1, NDUFB7, MRPS10, ARHGEF7, TXLNA, PPHLN1, POLD1, ZKSCAN1, ARMCX3, APOBEC3B, BHLHA15, KIF11, YWHAZ, MYH10, RAB43, MRPL23, CBS, EXOC7, SPNS1, CSRP1, CKS1B, DLGAP5, CTSB, KRT10, PPP4R3A, LSS, NXT2, FTH1, NIPSNAP1, TK2, IFT172, TMX2, DHX8, STRN4, H3-7, NOTCH2, CPNE2, SMAD2, CPSF1, USP11, ENTPD5, PNPLA2, HSPG2, DDT, ZRANB2, PAPSS1, MRPL2, ACTR1B, CTSZ, DCP1B, BAIAP2L2, REXO2, KRT80, CHPT1, BOD1L1, MFN1, CTNNBL1, SMG7, CUL4B, PTGFRN, NAPG, SRR, POLR2C, PDK1, RFC2, PRKCD, TPM3, MBOAT2, DIDO1, SLC45A3, EIF2B2, ISOC1, NUP160, BTAF1, DTL, MRPS14, VAMP2, GOLGA4, GASK1B, PSAP, SRI, PEPD, RAB3A, PEMT, FBXL17, ZC3HC1, PGAM1, CKAP2, HSP90B1, CDYL2, ALG8, PRKAR2A, NFIA, MTHFD2, CIT, EPS8L2, ARHGAP1, CCAR2, ACOX1, NUP205, PRDX6, RBM4B, DST, POLDIP3, RNF167, NMNAT1, PPP3R1, GNA11, NAP1L4, UBE2L3, TWF1, PPP1R9B, BRD9, PCLAF, INTS8, APAF1, KLC4, SLC27A1, TUBB, SRP19, ARF6, RRM1, ACTG2, OSBP, PRKAB1, MAPRE2, HDGF, HMGB1, ARF1, BRAT1, KHDRBS1, G3BP2, PXK, IPO5, HAUS5, RETREG3, GLRX5, HGD, WDR5, RAB9A, DDX52, FBLIM1, AURKA, MYDGF, RBBP9, AGR2, ZFYVE1, PAPSS2, MTG1, BPHL, AK2, SPCS1, NOP53, PPT1, ELOVL5, TMEM256, STAT3, NOP56, COPB2, PLEKHF2, MAN2C1, PYGB, CAB39L, SELENOH, AACS, MUL1, MYL3, FUNDC2, MOV10, NAT10, PEX11B, CAMK2D, HNRNPUL2, PDLIM3, FDFT1, NDUFV2, ISG20L2, HSD3B7, HNRNPR, U2AF1, TRAP1, TMPO, SNAPC3, PDIA5, PITPNB, PPP1R14B, ZSCAN18, RANBP6, SLC27A3, MYH9, TELO2, ARHGDIA, PTRH2, STX8, MARCKS, NDUFB10, SEH1L, IPO9, OCRL, DNAAF5, STX18, HEBP2, G6PD, MYO1B, FAH, PSMG1, NEDD8, PMS1, SMARCE1, EBAG9, PWP2, MTIF2, EML3, NUMB, ANLN, RPN1, PCBD2, TBCD, DHFR, VHL, AJUBA, TIPIN, RB1, MAPK8IP3, HNRNPF, NANS, DBI, CHD6, CLINT1, NUDT9, RBM22, RPL8, EI24, ERCC6L, ATAD2, ACBD3, EXOSC10, LIPA, HADHA, RBM4, HAGHL, TPM1, AP1S1, NAV1, CKMT1A, AIP, ELAC2, GRTP1, CHD1, BSG, NUDT12, RAB11A, UHRF1, GALNT3, ELOVL7, CFAP36, CXorf38, PSMB1, LFNG, NUBP1, RANBP1, PHF5A, ARL8A, RBM14, HSCB, STIM1, CDC42, SUCO, SSBP2, EPB41, PPP1CA, PNO1, METTL13, CEP170, ACTA1, OSBPL8, MALSU1, CDK17, TPRG1L, GBF1, KRT5, LRRC8C, COX6C, CHAF1B, UIMC1, POLD2, GANAB, PDS5A, COX5B, SLC44A1, HLTF, PLA2G2A, METTL2B, DPH6, HPN, ARL6IP1, LAMB1, RAB1B, MARK1, AQP7, MUC2, PCDH1, ZNF428, FAU
Column: 41416_2026_3518_MOESM6_ESM.xlsx-Pat_2_FDR-p_0_05-Unnamed_11

Genes (560): ZC3HAV1L, SCML2, COX17, SUPT16H, BCL2L1, CUEDC1, LARP7, EEF1B2, EML2, RSRC1, JMJD4, PNKP, CYBC1, SSRP1, PPP1CA, TAOK1, CEP250, ERI1, HMGB3, SLC25A11, FA2H, ITGA3, MCM6, PHF8, MRPL19, PRDX5, SLC39A11, EIF1AX, LDLR, ANKLE2, HERC1, HPCAL1, NUCKS1, XPO4, ASNS, MRPL33, NAA10, TIFA, PIH1D1, KAT7, SMARCC2, AP3S2, NPEPL1, H2AC4, NOG, COQ10A, MRPL17, CLIP1, ARHGEF28, PSMG4, GLO1, GSTZ1, DHCR24, CFL1, KPRP, MBNL1, GOLM1, AP2S1, UGGT2, EMC4, PLA2G12A, SIL1, LONP2, PRORP, COL4A2, CEP20, GNB1, CMTR1, TMEM160, NFIA, RAN, ARFGAP1, LSM8, SRPK1, QNG1, MUL1, UBE2V1, GNS, SIPA1L3, LAMTOR2, PTK2B, NAGK, RPS27A, DDX50, PSMA6, EPHX1, RPL18, SERPINH1, HSP90AA1, AGL, EXOC3, XRCC5, SRSF9, ERCC5, TPM1, NCSTN, EGFR, CYB561, TNRC18, AQP7, POLE, SLC3A2, ZMPSTE24, KRT14, AP3M2, CAMSAP1, NME6, IQSEC2, TMEM263, MIB1, TBC1D8, MUC20, NCK1, SAMM50, OAS3, ZNF428, PLP2, KPNA2, PIGG, FUBP1, PPP1R3D, OSBPL2, KIAA1191, CHD6, GGPS1, ARHGAP35, WNK1, POLE3, THYN1, GRB7, ZNF217, PRCC, NUCB2, KRT10, DPM1, EIF4A3, ZNF326, HNRNPR, GLRX, SELENOW, GTF2H2, RPL37A, SFT2D3, ALAS1, ALDH3A1, AGO2, HLA-A, MYCBP, PCNA, TOR2A, DCPS, POLR2M, PPIH, NDUFA7, SUN1, TPP1, PSMD6, TXN, NUP210, TRAPPC1, ETF1, TRIM2, MDN1, ATP5PF, TBL3, GRK3, INTS1, RNF14, AKR1A1, RPA3, CASTOR2, NFIB, POLR3B, GYS1, TF, HMGN5, SBF1, FYN, SCAF11, PRAF2, KRT5, PSMA7, CDK12, VWA8, CHPF2, HMGCS1, DDX39A, H4C1, VTI1B, MUC5B, CD46, UCHL3, FARS2, SEC11C, GATD3, PPP3R1, CYP4F11, LRRC1, CNOT8, NELFCD, RPS4X, DNAJC11, TARBP1, GCNT1, MYH10, LGALS1, CDIPT, NPM1, GALNT6, DAXX, ALCAM, POLR2A, TMEM214, DDX17, ELP2, TOP2A, PRPF38B, RETSAT, SOD2, HADHB, PHLDA3, UNC119, ACTR3, NSUN6, ATG5, KRT1, DCAF6, BRMS1L, BZW1, IRS1, AGA, VPS36, TNS2, GNAQ, CYCS, PPFIBP1, GRK2, RABL6, LSM1, EEF1A1, DPCD, MACC1, FOXP1, PNPLA4, DKC1, FBLIM1, C1orf35, HRAS, HOMER3, SLC30A5, PEG10, H3-7, GAMT, MYL6, KLK2, SRP9, LPGAT1, MAN2B2, EIF3M, PHF23, SPINT1, GCAT, EXOSC3, TUBB6, CLTB, COX6C, FBXO45, SSU72, CCDC134, UBE2N, ULK3, NCOA1, GM2A, KRT73, KPNA5, ERMP1, DNAJA2, PTGFRN, ABLIM1, PPP3CA, EPHA4, TTC17, COX5B, BLOC1S1, FMR1, SEMA3F, ITGB4, GLT8D1, FAM234A, NAMPT, RPL17, HSPBP1, GMPS, TCEA1, STARD9, ROCK2, PPP1R9A, DDX46, STAT3, EPX, SMIM7, KRT75, PDXDC1, SNX12, ARPC5, NFKB1, IVNS1ABP, S100P, ARAF, NDUFV1, DLGAP4, ALDH1A1, THTPA, CCDC91, FAM219B, DDX60L, TMEM68, COPB1, CDK4, WDR13, HMGCS2, TPM4, YWHAB, SLC19A1, CHD4, GNAI1, VTA1, HP, SLIRP, FBXO7, C1orf50, EFEMP1, GMPR2, METTL16, TTC19, MCU, ALB, TRIM24, ST14, TIMM8A, SLFN5, NCAPD2, FIP1L1, PRPF39, EIF4G1, ARID1A, SORL1, GGH, SRI, TMED3, TMEM123, CLASP1, HRNR, AGTPBP1, NTHL1, SLC4A2, HDAC1, PXMP2, ABCC1, SQLE, TBC1D2B, RAB8A, MMUT, RPL3, PARK7, LRRC41, MTA1, KLC4, EHD1, GPX1, NELFA, HNRNPUL2, TBC1D1, KRT17, LYSMD1, PRKCD, CTDSPL2, LSM14A, MRPS12, NAB2, CBX5, PRKD1, PAPSS1, IRGQ, CPNE2, GINS1, URB1, MRPL28, RPL32, AK4, FKBP4, FAR1, TXNRD3, CTBS, SEMA3C, MAPRE2, ZG16B, LAMB1, H2AC18, MPDU1, MT-ND2, EPB41L4B, RUVBL2, TEX10, PLD1, TRPV4, CPE, UBE2F, ARK2N, RCAN3, UBXN7, HK2, HNRNPU, FNBP1, TFAM, CPT2, CLIC1, RIDA, TBCA, DDX41, ATP2B1, SCAPER, MAP4K3, MISP3, CEL, VPS13A, DNAJC9, PGRMC1, HSPA2, MISP, ASB9, COLGALT2, TIGAR, CHTOP, KIAA0930, FBP1, SMNDC1, HEATR5B, PSME3, MPHOSPH6, PCBP2, INF2, AGAP1, HSP90AB1, DSG2, WDR11, PTDSS2, AKAP11, LAMA1, NDUFS6, SETD7, TNPO2, RPL5, CBR4, H2AZ1, IST1, PIAS2, TRAPPC4, RAB22A, DDX60, FASTKD4, HIBADH, VAMP8, TMEM201, DHTKD1, ARPP19, CASP7, DNAJC1, NAA15, WDR3, NDOR1, PTP4A2, PPTC7, AR, ABRAXAS2, CKMT1A, BST2, MLPH, AFG3L2, RPL8, DNAJA4, TSR1, KRT77, PROM2, PVR, TASOR, UBR4, MTIF2, FDFT1, APAF1, SCCPDH, VBP1, STARD7, KRT9, MTARC1, GAK, SLC44A2, RHPN2, NRM, DAP3, STK24, PDS5B, SAFB, KDM2A, RPL14, PTDSS1, SORBS2, TECPR1, AGRN, DOCK7, BIN3, AKAP10, FANCI, ESRP1, TMOD3, NPNT, UBA7, TRAP1, MED16, TIMP2, IFIH1, NECTIN2, MBLAC2, PLBD2, PAPOLA, NEMF, IMPDH2, TJP2, ALG14, ARL1, INIP, CELF1, KMT2C, PSMD13, HSPA1A, FAF1, GARS1, AFF4, FYTTD1, LSM2, LAMC1, HMGB1, CDK5RAP3, HSDL1, UBQLN1, STC2, PEX1, EPB41, LYPLA2, MX1, ITCH, CNOT2, SRPRA, NUDT9, NUCB1, ITGA5, KRT2, DHRSX, TPM2, DUS3L
Column: 41416_2026_3518_MOESM6_ESM.xlsx-Pat_3_FDR-p_0_05-Unnamed_11

Paper: PMC13578762 (part 2 of 2)
